Paper: PMC7959731
Source: Rummagene, which extracts columns of genes from supplementary tables. Genes are given as human symbols even where the study used another organism, and not in the table's order.

Column: fimmu-12-631298.nxml--Gene
Caption: 5 previously reported and 24 novel mutations in 7 different genes as presented in **Table 2**  Molecular findingsIL12Rβ1IFNGR1IFNGR2ISG15STAT1IL12BRORC
Genes (6): IFNGR1, IFNGR2, IL12B, ISG15, RORC, STAT1
